Source: Rummagene, which extracts columns of genes from supplementary tables. Genes are given as human symbols even where the study used another organism, and not in the table's order.

Genes (153): ACP2, ACTG1, ADGRB3, AHSA1, AP3M2, APC, ASMTL, ATP2A3, ATR, AZGP1, AZIN1, BAGE, BANF1, BCAS2, BMI1, C11orf58, C1orf21, CACNA2D2, CACNB3, CCNH, CHEK1, CHGB, CHORDC1, CHST3, COPS4, CRYAB, CRYZL1, CTDSP2, CYP39A1, DAPK1, DAZ1, DDX17, DLK1, DNAAF11, DRD2, DRD5, DSTN, DYNLT3, EN1, F8, FBLN5, FKTN, FOXO4, FRY, GABRB1, GBE1, GCH1, GMCL1, GNGT1, GPR161, H2BC12L, H2BC21, H2BC5, HBP1, HK1, IGSF1, IL15, IMMT, INSR, ITGA7, ITPR1, IVNS1ABP, KAT2A, KCNJ2, LILRA1, LMO3, LRP2, MAGED1, MAGI1, MMD, MPPED2, MSTN, MT1G, NDUFA9, NDUFS1, NFYB, NIPSNAP1, NR4A2, NRG1, ORC5, P2RX7, P4HA1, PBX1, PCDH8, PDE6C, PDK4, PF4V1, PIK3CG, PIP4K2A, PLOD1, POLG, PPM1B, PPP2R2B, PPP2R5C, PRELP, PSG1, PSMG1, PTPRJ, PYROXD1, QPCT, RAB3A, RAD21, RBFOX2, RBM3, RBM4, RCAN2, RCN2, RELN, RET, RGS4, RNF14, ROR2, RPL7, RPS29, RXYLT1, SC5D, SCN1B, SCN3B, SCNN1A, SELENOP, SHOC2, SIRT4, SLC18A2, SLC22A8, SLC25A3, SLC25A32, SLC30A9, SMARCA4, SNRNP70, SNX4, SPTAN1, SRP72, SS18L2, STAT1, STX10, SULT1A3, SUMO3, SYNJ1, TH, TLL1, TLR6, TMPRSS5, TPBG, TRAPPC2L, TRIM36, USH2A, VPS4B, VRK3, WDR11, YME1L1, ZFP37, ZMYM5, ZNF226
Column: 12920_2016_173_MOESM4_ESM.txt--OFFICIAL_GENE_SYMBOL

Genes (50): ACP2, ADGRB3, AGTR1, ALDH1A1, BMI1, CACNB3, CCNH, CHORDC1, CIRBP, CPT1B, CRYZL1, DLD, DLK1, DRD2, EN1, FABP7, GBE1, GPR161, H2AC6, H2BC5, HECA, INSM1, ITPR1, MDH2, NDUFA9, NRXN3, ORC5, PBX1, PCDH8, PDCD2, PPM1B, PSMG1, PTPRN2, QPCT, RCN2, RGS4, SCN3B, SHOC2, SLC18A2, SLC6A3, SLIT1, SNRNP70, SRP72, TH, TRAPPC2L, TRIM36, VBP1, VPS4B, VWA5A, YME1L1
Column: 12920_2016_Article_173.nxml--Official_Gene_symbol
Caption: many of the 50 genes prioritized by our consensus strategy are provided in Table **10**  Literature evidence of the association with PD for the 50 genes prioritized with the consensus strategySLC18A2AGTR1GBE1PDCD2ALDH1A1CCNHNRXN3SLC6A3DLK1GPR161SCN3BTHPCDH8ORC5HECASLIT1BMI1QPCTDLDHIST1H2BDPBX1SRP72DRD2EN1TRIM36INSM1MDH2CIRBPFABP7PTPRN2PSMG1VWA5AITPR1BAI3CPT1BCACNB3ACP2CHORDC1SHOC2VBP1PPM1BYME1L1NDUFA9TRAPPC2LHIST1H2ACRGS4CRYZL1RCN2SNRNP70VPS4B

Genes (1005): AADAC, AANAT, AASDHPPT, ABCA8, ABCC9, ABL1, ACAT1, ACBD3, ACHE, ACLY, ACOT7, ACOT9, ACP1, ACP2, ACTG1, ADAM29, ADGRB3, ADRA1B, AFF1, AGL, AGRP, AGTR1, AGXT, AHSA1, AICDA, AKAP11, AKAP12, AKAP6, AKAP7, AKR1B10, AKR1C1, ALAS1, ALB, ALDH1A1, AMBP, AMD1, AMELY, AMPH, ANK2, ANKRD11, ANO2, ANXA6, AP3B2, AP3D1, AP3M2, APBA2, APBA3, APC, APEH, APEX1, APMAP, APOA1, APOC3, APOOL, ARF3, ARFGEF2, ARHGDIG, ARIH1, ARL1, ARL3, ASIP, ASL, ASMTL, ATF4, ATP2A3, ATP5F1A, ATP5F1B, ATP5F1C, ATP5IF1, ATP5MC2, ATP5MC3, ATP5PO, ATP6AP2, ATP6V0A4, ATP6V0E2, ATP6V1A, ATP6V1B1, ATP6V1B2, ATP6V1G1, ATP8A2, ATR, ATXN10, AUH, AUP1, AZGP1, AZIN1, B3GALNT1, B3GALT5, B4GALT5, BABAM2, BAG4, BAK1, BANF1, BASP1, BCAS2, BCL6, BDKRB1, BEX3, BGLAP, BMI1, BRD3OS, BSN, BTG1, BUB1, C11orf58, C4BPA, C5AR2, C8G, CABP2, CABP5, CACNA2D2, CACNB3, CACYBP, CAD, CADPS, CALCB, CALML5, CALY, CAMK2B, CAMLG, CAPZA1, CAPZA2, CARHSP1, CASP2, CASS4, CAV3, CBFA2T2, CBFB, CBLN1, CCL13, CCL20, CCNC, CCND3, CCNH, CCR6, CCT8L2, CD101, CD1C, CD22, CD27, CD2BP2, CD3E, CD5L, CDC27, CDC42, CDH11, CDH13, CDH3, CDH7, CDK14, CDK2AP2, CDK5RAP3, CDKN1C, CDKN2C, CDO1, CELA3B, CELSR2, CETN2, CETP, CFHR4, CFHR5, CGA, CHCHD2, CHGB, CHIA, CHL1, CHN2, CHORDC1, CHP2, CHRNA6, CHRNA9, CHRNB3, CHST3, CIRBP, CLCN3, CLCNKB, CLDN15, CLIC3, CLK1, CMAS, CNIH1, CNOT2, CNOT8, CNTN5, CNTNAP1, COL16A1, COL5A3, COLQ, COPS3, COPS4, COPS8, CORIN, CPA1, CPLX2, CPQ, CPT1B, CR2, CRCT1, CRH, CRTAM, CRY1, CRYAA, CRYAB, CRYBA1, CRYBA4, CRYGA, CRYZL1, CSAG3, CSHL1, CSNK1D, CSNK1E, CST8, CSTF3, CTCF, CTDSP2, CTLA4, CTNNA1, CTSG, CTSO, CXCL3, CXCR1, CXXC1, CXXC4, CYB5R1, CYCS, CYP21A2, CYP27A1, CYP2J2, CYP3A7, DAPK1, DCLK1, DCP1A, DCTN3, DCTN6, DCXR, DDC, DDX1, DDX17, DDX24, DDX25, DDX39A, DDX42, DFFB, DGKD, DHFR, DIABLO, DIAPH3, DKK2, DKK3, DLD, DLK1, DLX6, DMPK, DMTN, DMXL1, DNAJB2, DNAJB9, DNM1L, DOCK1, DPF2, DPM1, DPP6, DRD2, DSTN, DUSP4, DYNC1I1, DYNC1LI1, DYNLT3, EBNA1BP2, ECEL1, EEF1D, EIF2B3, EIF3C, EIF3K, EIF4E, EIPR1, ELANE, ELF2, EN1, EPB41L4A, EPS15, ESRRA, EYA3, EYA4, F10, F2, F2RL2, F2RL3, F8, FA2H, FABP5, FABP7, FAM50A, FAP, FBXW4, FCMR, FECH, FFAR3, FGF13, FGF8, FGFR4, FH, FHL1, FIBP, FJX1, FKBP11, FKBP1B, FKBP4, FKTN, FMO1, FMO3, FOXO3, FOXO4, FRY, FSCN2, FUCA1, FXYD7, FYCO1, G3BP1, G3BP2, GABBR2, GABRA6, GABRB1, GABRQ, GAGE2C, GAGE4, GALT, GAP43, GAPDHS, GAS1, GBE1, GC, GCH1, GCM2, GCNT4, GET1, GHITM, GIP, GJA8, GKN1, GLO1, GLRA1, GLUD1, GNAT1, GNB1L, GNG3, GPC3, GPR161, GPR171, GPR25, GPR50, GPR63, GPX3, GREM1, GRIA1, GRSF1, GSC2, GSS, GSTA4, GSTM4, GTF2H5, GTF2I, GUCY1B1, GUCY2D, GYG1, GZMB, GZMM, H1-2, H2AC6, H2BC11, H2BC12, H2BC17, H2BC21, H2BC5, HAO1, HAPLN2, HARS1, HBP1, HCRTR2, HDAC1, HDAC4, HECA, HEMK2, HESX1, HIC1, HK1, HLTF, HMG20A, HMGCR, HMGCS1, HNF4G, HNRNPA0, HNRNPC, HNRNPF, HOXA11, HPRT1, HS1BP3, HS2ST1, HSD11B2, HSD17B12, HSD17B2, HSD17B7, HSPA13, HSPB3, HTN1, HTN3, HTR2A, HTR3B, IARS1, ICMT, IDH3B, IDI1, IDS, IFNA14, IFRD1, IGF1R, IL10, IL12RB2, IL17RB, IL24, IL7, IL9, IMMT, IMPG1, INHA, INSM1, INSR, IQGAP1, IRF3, ISL1, ITGB6, ITIH1, ITPK1, ITPR1, IVNS1ABP, KAT2A, KAT6A, KATNB1, KCNB1, KCND3, KCNIP1, KCNJ2, KCNJ6, KCNK1, KCNK7, KCNMB3, KCNMB4, KCNS3, KDSR, KEAP1, KEL, KHDRBS1, KHDRBS3, KIF2A, KIF3A, KIFAP3, KLHL2, KLK14, KMT2A, KRAS, KRT1, KRT13, KRT33B, KRTAP2-1, KRTAP9-9, L1CAM, LAMP3, LASP1, LCN1, LDB2, LEFTY2, LENEP, LEP, LGALS13, LGALS4, LHB, LHPP, LIM2, LIPC, LMO3, LOX, LRP1B, LRP2, LRRC3, LUC7L, LUZP4, LXN, LYST, MAGEA12, MAGEA3, MAGEA6, MAGEB1, MAGED1, MAGI1, MAML1, MAN1C1, MAN2A1, MAPK9, MAT2A, MBD3, MCHR1, MDH1, MDH2, ME3, MED13, MEIS2, MEP1A, MEP1B, MEST, MKLN1, MKNK2, MLLT1, MMD, MMP10, MMP23B, MMP27, MN1, MOAP1, MPIG6B, MPL, MPPED2, MPST, MRPS35, MRS2, MSMO1, MTX2, MUC2, MUTYH, MX1, MXD1, MXI1, MYBPC2, MYG1, MYH8, MYL12B, MYL3, MYO5A, MYOT, MYRF, NAE1, NAP1L2, NAP1L3, NASP, NBEA, NDFIP1, NDRG1, NDRG4, NDUFA10, NDUFA2, NDUFA5, NDUFA9, NDUFAB1, NDUFB1, NDUFC2, NDUFS1, NDUFV2, NELL2, NFYB, NGB, NIPSNAP1, NIPSNAP2, NIT2, NKX2-2, NKX2-8, NLK, NME8, NOP2, NOP56, NOX3, NPAP1, NPBWR2, NPC1, NPHS1, NPIPB3, NPTN, NPY4R, NR4A2, NR5A1, NRF1, NRTN, NRXN3, NSF, NSG2, NT5C2, NTRK3, NUDT13, NUMA1, NUPR1, NXF1, OAT, OCRL, OGT, OPRL1, OR1G1, OR2J2, OR2S2, OR3A2, OR6A2, ORC1, ORC5, OXCT1, P2RX3, P2RX7, P4HA1, PADI3, PAFAH1B1, PAK3, PAK6, PALM2AKAP2, PBLD, PBX1, PCCB, PCDH8, PCDHA9, PCDHB1, PCDHB8, PCF11, PCMT1, PCSK1, PCYT1B, PDCD2, PDE4C, PDE6A, PDGFA, PDHB, PDHX, PDK4, PDZK1IP1, PELI1, PEX11B, PEX12, PEX7, PFDN4, PFN2, PGRMC1, PHF20, PHKB, PHOX2B, PIK3R3, PIN1, PIP4K2A, PIP5K1B, PKD1, PKDREJ, PKP4, PLAGL2, PLCB4, PLD3, PLOD1, PLOD3, PLPP2, PNLIP, PNMA2, POLA1, POLG, POLQ, POLR2F, POP4, POPDC2, POU4F3, PPA2, PPARG, PPFIA2, PPM1B, PPME1, PPP2R1B, PPP2R2B, PPP2R5C, PRDX2, PRELP, PRKAR1A, PRKAR2B, PRKN, PRKX, PROC, PROZ, PRPS1, PRRG2, PRSS2, PRSS8, PSMA3, PSMA4, PSMB2, PSMB4, PSMB7, PSMC1, PSMC6, PSMD12, PSMD14, PSMD2, PSMD4, PSMD8, PSMG1, PTBP2, PTCH2, PTDSS1, PTH2R, PTOV1, PTP4A1, PTPRK, PTPRN, PTPRN2, PTS, PWP1, PYROXD1, QPCT, RAB11A, RAB27B, RAB2A, RAB3A, RAB5A, RAB6B, RACGAP1, RAD51B, RAD52, RAF1, RAI1, RANBP9, RAP1GAP, RAP1GDS1, RAPGEF5, RAPGEFL1, RAPSN, RARRES1, RASGRF1, RASSF9, RBFOX2, RBKS, RBL2, RBM3, RBM39, RBM4, RBM6, RBP3, RCAN2, RCN2, RELN, RET, RFPL1, RFXAP, RGL2, RGS4, RGS6, RGS7, RGS9, RHBDL1, RHOH, RNF11, RNF130, RNF14, ROR1, RPL18A, RPL36, RRAS2, RTCA, RTL8C, RTN1, RUNDC3A, RXRA, RYBP, S100A2, S100G, SAFB, SAP18, SART1, SC5D, SCAMP2, SCG2, SCG3, SCG5, SCGB1A1, SCN1B, SCN3B, SCNN1B, SDC1, SEC22B, SEC23A, SEC23IP, SEC24C, SEC31A, SEC63, SELENOP, SELPLG, SEMA7A, SERPINA6, SERPINA7, SERPINB13, SERPINB5, SERPINB9, SERPINC1, SERPINE1, SERPINF2, SESN1, SFRP4, SFTPD, SGK1, SH2D1A, SH3BP4, SHOC2, SHOX, SIRPA, SIX6, SKIC8, SLC16A4, SLC18A2, SLC1A1, SLC1A4, SLC22A4, SLC25A13, SLC25A3, SLC25A32, SLC28A3, SLC2A4, SLC2A6, SLC30A9, SLC35E3, SLC38A2, SLC45A2, SLC4A4, SLC5A3, SLC6A3, SLC6A5, SLC6A8, SLC9A6, SLCO3A1, SLCO4A1, SLIT1, SMAD2, SMARCA4, SMC1A, SMPDL3B, SMTN, SMUG1, SNAPC5, SNCA, SND1, SNRNP70, SNRPE, SNX10, SNX4, SOX12, SOX18, SOX30, SPINT2, SPP1, SPTA1, SRD5A1, SRM, SRP19, SRP72, SRPK1, SRPK2, SRRM2, SRRT, SS18L2, SSBP1, SSNA1, SSUH2, ST3GAL5, ST8SIA2, STAG2, STAM, STAT1, STATH, STK38, STMN2, STOML1, STRAP, STX10, STX11, STX16, STX18, STXBP1, SUB1, SUCLA2, SULT1A3, SULT2A1, SUMO3, SUPT20H, SYNGR1, SYNGR3, SYNGR4, SYNJ1, SYT1, SYT17, TAAR2, TAC1, TACSTD2, TAF4, TAF7L, TAGLN3, TARDBP, TAS2R13, TBCA, TBCE, TCEA2, TCERG1, TCF12, TCF21, TECTA, TEKT2, TENM1, TENT4A, TERF2IP, TEX13B, TH, TIMM10, TIMM17A, TIMM23, TIMM8B, TLK1, TLL2, TMEFF1, TNFRSF11A, TNFRSF21, TNFRSF4, TNFRSF8, TNFSF14, TNFSF8, TNNC2, TOMM20, TOMM7, TOP1, TPBG, TPH1, TPO, TPSG1, TRAIP, TRAPPC2L, TRHR, TRIM3, TRIM36, TRIM49, TRMT11, TRPS1, TRPV2, TRPV5, TSN, TSPAN13, TUBA8, TUBB3, TUBB4B, TUFT1, TULP3, TXK, TXN, TXNDC9, TXNL1, UBAC1, UBE2A, UBE2E3, UBE2K, UBE2N, UBE2V1, UBE2V2, UBXN8, UCHL1, UCHL3, UGT2B4, UIMC1, UQCRC2, UROS, USH2A, USP11, USP14, USP2, USP21, UTY, VAT1, VAV2, VAV3, VBP1, VCAM1, VDAC3, VPS33B, VPS45, VPS4B, VRK1, VWA5A, WBP11, WDR11, WNT3, XCR1, XK, XPA, XPO1, XRCC4, YME1L1, YWHAZ, YY1, ZBTB16, ZFR, ZMYM2, ZMYM4, ZMYND8, ZNF174, ZNF226, ZNF230, ZNF24, ZNF281, ZNF302, ZNF345, ZNF384, ZRSR2, ZWINT
Column: 12920_2016_173_MOESM5_ESM.xlsx-Limma_Results__Top1016-Gene_Symbol

Genes (162): ABCB9, ACP2, ACTG1, ADGRB3, AGTR1, AHSA1, ALDH1A1, APC, ATG12, ATP2A3, AZGP1, BAGE, BMI1, BMPR2, BPNT1, CACNA2D2, CACNB3, CCNH, CDH19, CHEK1, CHGB, CHORDC1, CHST3, CIRBP, CLK1, COL5A3, COPS3, CPT1B, CRIM1, CRYZL1, CXXC1, CYP27A1, CYP39A1, DAPK1, DAZ1, DDX17, DIABLO, DLD, DLK1, DNAAF11, DRD2, DRD5, E2F5, EIF4EBP2, EN1, ESRRA, F8, FABP7, FBLN5, FKBP1B, FKTN, FOXO4, GALT, GBE1, GMCL1, GNGT1, GOLGA1, GPR161, H2AC6, H2BC12L, H2BC5, HECA, HIGD1B, HK1, IARS1, IGSF1, IL15, INSM1, ITGA7, ITPR1, IVNS1ABP, KERA, LILRA1, LMAN2, LRP2, MASP2, MDH2, MMD, MSTN, MT1G, NDRG1, NDUFA9, NFYB, NNT, NPPC, NRG1, NRXN3, ORC5, P4HA1, PAICS, PBX1, PCDH8, PCDHB8, PDCD2, PDE6C, PDK4, PEX3, PF4V1, PIK3CG, PKD1, PLOD1, PNMT, POLG, PPM1B, PRDX6, PRELP, PSG1, PSMG1, PTPRJ, PTPRN2, QPCT, RAD21, RBL1, RCN2, REG3A, RFX3, RGS4, RLBP1, ROR2, RPL7, RPS29, RUNX3, RXYLT1, SC5D, SCN1B, SCN3B, SCNN1A, SELPLG, SESN1, SHOC2, SIRT4, SLC18A2, SLC22A8, SLC25A32, SLC6A3, SLIT1, SMPX, SNRNP70, SPTAN1, SPTLC2, SRP72, SS18L2, STRAP, SYCP1, SYT17, TH, TLL1, TLR6, TMOD3, TMPRSS5, TRAPPC2L, TRIM36, TSPAN2, USH2A, VAT1, VBP1, VPS4B, VRK3, VWA5A, YME1L1, ZFP37, ZMYM5
Column: 12920_2016_173_MOESM5_ESM.xlsx-168_Genes_List_ML-Gene_Symbol

Paper: PMC4784386
